Paper: PMC3142072
Source: Rummagene, which extracts columns of genes from supplementary tables. Genes are given as human symbols even where the study used another organism, and not in the table's order.

Column: 2197.nxml--Gene
Caption: directionally consistent and nominally significant associations with serum HMW adiponectin in the replication sample (**Table 1**)  Associations of SNPs with serum concentration of HMW adiponectinPPAPD4AC108043.3–1FEREEA1KCNK9ADIPOQ
Genes (6): TENT2 KCNK9 ADIPOQ EEA1 FER OCA2
